Paper: PMC6321034
Gene lists read by software from the paper's tables and supplementary files (Rummagene). Names were converted to human gene symbols, whatever the organism studied; row order is not kept.

Column: molecules-23-03371.nxml--Group
Caption: of Pae ex vivo skin permeation exposed to different MN conditions are listed in **Table 6**  Kinetics equations of Pae ex vivo skin permeation exposed to different MN conditionsControlG1G2G3G4G5G6G7G8G9G10
Genes (6): C6orf47, MSH5, CLIC1, BAG6, GPANK1, PRB3
